Source: Rummagene, which extracts columns of genes from supplementary tables. Genes are given as human symbols even where the study used another organism, and not in the table's order.

Genes (127): ABCC1, ABRACL, ADAM17, ADD3, ANGPT2, ANKRD28, AP1G1, AQR, ARF1, ARF6, ARID1B, ARL6IP5, AURKA, BCL2L11, BMPR1A, BTG2, C5orf24, CAMK1D, CCDC80, CD28, CD40, CDK6, CFAP263, CFTR, CLINT1, CLSTN2, COX20, CPEB4, CTNND1, DDI2, DDX17, DDX3X, DDX6, DSC2, DUS2, EIF4G2, ELOA, ERG, ETS1, EZH2, FGF2, FNIP1, FZD6, GALNT7, GEMIN2, GMFB, GOLGA3, GPBP1L1, HLTF, IGF1R, ITGB8, ITM2B, IVNS1ABP, KIF21A, KIF5B, LHFPL2, LMNB2, MAP2K4, MAP2K6, MAP3K11, MAP4K2, MARCHF6, MDM2, MED29, MYLIP, MYO6, NAIP, NEDD9, NRAS, NSMAF, ORC4, P4HA1, PAIP1, PARP8, PAX9, PCDH7, PCMTD1, PDZD8, PER2, PHLPP2, PIGF, PPP1R3D, PPP3CA, PRDM2, PRRC2B, RAB3IP, RBFOX2, RBM27, RGS3, RNF4, ROBO1, RREB1, RTKN, SERPINE1, SERTAD3, SESN3, SLC12A5, SLC25A32, SLX4, SMAD3, SMAD4, SMAD5, SMAD7, SNTB1, SOCS7, SP1, SPRYD4, SRGAP1, TBC1D8, TEF, TENT4A, TGFB2, TGFBR2, TMEM9B, TMF1, TMOD3, TNFSF13, TPM3, UBXN4, UNC5D, VGLL4, WDR81, XKR7, YIPF4, ZFYVE9, ZNF24, ZNF451
Column: JCSM-15-690-s005.docx-0-Gene_Symbol

Genes (124): ABCC1, ABRACL, ADAM17, ADD3, ANGPT2, ANKRD28, AP1G1, AQR, ARF1, ARF6, ARID1B, ARL6IP5, AURKA, BCL2L11, BMPR1A, BTG2, C5orf24, CAMK1D, CCDC80, CD28, CD40, CDK6, CFAP263, CFTR, CLINT1, CLSTN2, COX20, CPEB4, CTNND1, DDI2, DDX17, DDX3X, DDX6, DSC2, DUS2, EIF4G2, ELOA, ERG, ETS1, EZH2, FGF2, FNIP1, FZD6, GALNT7, GEMIN2, GMFB, GOLGA3, GPBP1L1, HLTF, IGF1R, ITGB8, ITM2B, IVNS1ABP, KIF21A, KIF5B, LHFPL2, LMNB2, MAP2K4, MAP2K6, MAP3K11, MARCHF6, MDM2, MED29, MYLIP, MYO6, NAIP, NEDD9, NRAS, NSMAF, ORC4, P4HA1, PAIP1, PARP8, PAX9, PCDH7, PCMTD1, PDZD8, PER2, PHLPP2, PIGF, PPP1R3D, PPP3CA, PRDM2, RAB3IP, RBFOX2, RGS3, RNF4, ROBO1, RREB1, RTKN, SERPINE1, SERTAD3, SESN3, SLC12A5, SLC25A32, SLX4, SMAD3, SMAD4, SMAD5, SMAD7, SNTB1, SOCS7, SP1, SPRYD4, SRGAP1, TBC1D8, TEF, TENT4A, TGFB2, TGFBR2, TMEM9B, TMF1, TMOD3, TNFSF13, TPM3, UBXN4, UNC5D, VGLL4, WDR81, XKR7, YIPF4, ZFYVE9, ZNF24, ZNF451
Column: JCSM-15-690-s005.docx-0-Ensembl_ID

Genes (66): ARID1A, ARNT, BCL2L11, BMF, BRD1, BRWD1, CAMKK1, CCDC6, CCR9, CFH, CHSY1, COPS8, CREBZF, CSNK1G1, CSTF2T, CTCF, CXCL12, CYP1B1, DKK2, ELAVL2, ERBB4, ESR1, FBXO28, FMR1, KCTD15, KIT, LHFPL2, LYSMD1, MAP3K2, MAPK10, MIDN, NDFIP1, NOS1, NUFIP2, PAIP2, PANK3, PCDHA1, PCDHA3, PCDHAC1, PDCD10, PMAIP1, PNRC2, POGZ, PPP1R11, PPP2R2A, PPP6C, QKI, RECK, RNF20, SHLD2, SLC10A7, SPTSSA, STMN1, THRB, TLCD5, TMCC1, TMEM132B, TRPS1, TUB, UBE2J1, UBN2, YOD1, ZBTB37, ZNF148, ZNF275, ZNF652
Column: JCSM-15-690-s002.docx-0-Gene_Symbol

Genes (65): ARID1A, ARNT, BCL2L11, BMF, BRD1, BRWD1, CAMKK1, CCDC6, CCR9, CHSY1, COPS8, CREBZF, CSNK1G1, CSTF2T, CTCF, CXCL12, CYP1B1, DKK2, ELAVL2, ERBB4, ESR1, FBXO28, FMR1, KCTD15, KIT, LHFPL2, LYSMD1, MAP3K2, MAPK10, MIDN, NDFIP1, NOS1, NUFIP2, PAIP2, PANK3, PCDHA1, PCDHA3, PCDHAC1, PDCD10, PMAIP1, PNRC2, POGZ, PPP1R11, PPP2R2A, PPP6C, QKI, RECK, RNF20, SHLD2, SLC10A7, SPTSSA, STMN1, THRB, TLCD5, TMCC1, TMEM132B, TRPS1, TUB, UBE2J1, UBN2, YOD1, ZBTB37, ZNF148, ZNF275, ZNF652
Column: JCSM-15-690-s002.docx-0-Ensembl_ID

Paper: PMC10995257
